Paper: PMC9961438
Source: Rummagene, which extracts columns of genes from supplementary tables. Genes are given as human symbols even where the study used another organism, and not in the table's order.

Column: materials-16-01705.nxml--Alloys
Caption: g. The compositions of each alloy are listed in Table 2, Table 3 and **Table 4**  Constituent phases and compositions in the annealed Fe–Cr–Er alloys at 973 K for 90 daysFeC1C2C3C4C5C6C7C8C9C10C11C12C13
Genes (9): C4A, C3, C7, SUPT20H, C5, C6, C12orf57, C9, C2
